Paper: PMC9918226
Source: Rummagene, which extracts columns of genes from supplementary tables. Genes are given as human symbols even where the study used another organism, and not in the table's order.

Column: jcm-12-00801.nxml--Official_Symbol
Caption: the cytokines and chemokines studied with official names and gene locus is presented in **Table 2**  The list of chemokines and cytokines studiedCD274CCL11CCL19CCL2CCL20CCL3CCL4CCL5CD40LGCX3CL1CXCL1CXCL10CXCL2EGFFGF2FLT3LGCSF3CSF2GZMBIFNB1IL1AIL10IL12A + IL12BIL13IL15IL17AIL25IL1BIL1RNIL2IL3IL33IL4IL5IL6IL7CXCL8IFNA2IFNGPDGFAPDGFBTGFATNFTNFSF10VEGFA
Genes (44): CCL11 CCL19 CCL2 CCL20 CCL3 CCL4 CCL5 CD274 CD40LG CSF2 CSF3 CX3CL1 CXCL1 CXCL10 CXCL2 CXCL8 EGF FGF2 FLT3LG GZMB IFNA2 IFNB1 IFNG IL10 IL13 IL15 IL17A IL1A IL1B IL1RN IL2 IL25 IL3 IL33 IL4 IL5 IL6 IL7 PDGFA PDGFB TGFA TNF TNFSF10 VEGFA
